Gene lists read by software from the paper's tables and supplementary files (Rummagene). Names were converted to human gene symbols, whatever the organism studied; row order is not kept.

Genes (7): F7 F3 F5 F9 F8 F2 ATP5PF
Column: foods-14-00500.nxml-Table_3-SDOsSamples

Paper: PMC11818041
